Paper: PMC5247450
Source: Rummagene, which extracts columns of genes from supplementary tables. Genes are given as human symbols even where the study used another organism, and not in the table's order.

Column: fendo-08-00004.nxml--Genes
Caption: Human umbilical vein endothelial cells were seeded on a 60-mm dish at **1**  Specific primers for each geneRNA18S5eNOSVE-cadherinVEGFATNFIL6CASP3
Genes (6): CDH5, NOS3, TNF, IL6, CASP3, VEGFA
